Paper: PMC7233649
Gene lists read by software from the paper's tables and supplementary files (Rummagene). Names were converted to human gene symbols, whatever the organism studied; row order is not kept.

Column: ACTA-90-93.nxml--Gene
Caption: be considered in genetic analysis of predisposition to a positive response to chiropractic care (**Table 1**)  Polymorphisms identified from the literature as potential modifiers of neurotrophin-mediated neuroplastic activityNGFBDNFNGFRADRB2CNTFMSTNACTN3NTRK1SCN9ACOMT
Genes (10): ACTN3 ADRB2 BDNF CNTF COMT MSTN NGF NGFR NTRK1 SCN9A
